Gene lists read by software from the paper's tables and supplementary files (Rummagene). Names were converted to human gene symbols, whatever the organism studied; row order is not kept.

Genes (341): AADAC FGGY FTCD G6PC1 UGT1A1 C5 ABCB11 FGB GJB1 APOC4 AKR1C8 SERPINF2 ALDOB ACOX2 ARG1 C4B IGSF23 C4BPA ITIH3 PRAP1 ALDH4A1 CYP2B6 ASL SLC30A10 ENPP7 SLC38A3 SERPINA10 SAA4 KNG1 CYP7A1 F2 CCL16 CYP2E1 F12 HGD FGA HRG SEPHS2 HMGCS2 UROC1 CFHR1 PROZ ABCA6 PLA2G12B SHBG C3 SLC51A SULT2A1 LBP CYP27A1 PKLR TM4SF5 SLC27A2 CYP4A11 C6 CPB2 CYP4A22 F13B TMPRSS6 ASGR1 BAAT APCS CFI CPS1 APOM CEBPA ITIH2 KLKB1 C8A HMGCL CYP2C8 GLYCTK TCP10L C2 C8G ACY1 SMLR1 GCKR FGG APOH TF SLC22A10 OXER1 ALDH1L1 VTN FMO3 SULT1A2 LEAP2 ADH1A GOT1 HAAO CA5A FUOM HSD11B1 MST1 PLGLB2 AFM SLC13A5 CHST13 PON1 TRIM55 THPO UGT2B4 ADH1B SLCO1B1 RBP4 KLB FABP1 ANG KHK UGT2B15 CYP3A5 HAGH DGAT2 PXMP2 APOE ASPDH CYP2C18 ECHDC2 ITIH4 PCK2 GOLT1A HGFAC DECR1 SERPING1 TMEM176A GC ABCC6 EPHX1 CYP2C9 TM6SF2 MTTP PHYH CDO1 MGMT RIDA GAMT SERPINA1 C4BPB AKR1C4 CYP2A6 ACSM5 SLC17A2 SLC27A5 HPX TMEM176B CCL15 FAM47E-STBD1 ADCY10 ACAA1 AMBP CIDEB SLC26A1 SERPINA7 MBL2 APOF TST RARRES2 SLC25A20 AGXT TTC38 HAO1 C8B POR SELENOP NR0B2 TLCD4 PGLYRP2 CYP3A7 UGT2B10 HSD17B6 APOA5 MTHFS MAT1A ABCG8 ALDH2 TTC36 PRODH2 SLC22A25 PCYT2 PFKFB1 SDS SLC43A1 PLIN5 ABCC2 HAL UPB1 APOA1 CYP2D6 CREB3L3 PAQR9 SLC38A4 GLTPD2 ADH1C NR1I3 REEP6 KDM8 ECI2 SLC10A1 FGL1 AQP9 NAGS PCK1 PON3 NADK2 C4A GBP7 OSGIN1 TFR2 AHSG DEPDC7 BPHL GYS2 FGF21 SERPINA11 GPAM SPP2 INSIG1 MASP2 ADI1 NUDT7 PLGLB1 AGMO CFHR3 TDO2 APOB FAH INHBC RDH16 SLC25A47 DECR2 SLC22A9 HJV SARDH HPD GALT ABCB4 RNASE4 DHODH ACSM2B OTC GALK1 GSTA1 PC BDH1 RTP3 CES2 CPN2 XYLB MPST HP MLXIPL AOX1 FH ETFB F11 GATM ANGPTL3 SEC16B PROC ADH6 DAO APOC2 C9 C1S PIPOX TPPP2 PLG SERPINA6 SLC22A1 APOA2 ANGPTL8 HCN3 CFHR4 ALB DPYS ECHS1 LRG1 ABCG5 FXYD1 AGT CYB5A CYP8B1 HPR PECR DDT MTHFD1 ACOT12 SLC2A2 DCXR UGT1A4 CYP3A43 GRHPR APOC3 F7 ORM2 SERPINA4 LDHD A1BG SERPIND1 ADH4 CYP4F2 CES1 RGN HSD17B13 APOC1 F5 ASGR2 AKR1D1 CLDN14 CFHR2 F9 LECT2 SLC22A7 FETUB GLS2 CFHR5 ORM1 HPN TAT CYP2D7 AMDHD1 GPT PAH A1CF TLCD4-RWDD3 EHHADH TMEM82 F10 TTC39C SOD1 BHMT2 SERPINC1 CFB STIMATE IL27 CFH IGFBP1 TTPA FMO5 HYAL1
Column: aging-13-202765-s002.xlsx-Sheet1-Supplementary_Data_1_Genes_that_were_significantly_co-expressed_with_ITIH1_across_pan-cancers
Caption: we derived genes that were significantly co-expressed with it across pan-cancers (r > 0.4, **Supplementary data 1**)

Paper: PMC8109120
